Paper: PMC7390931
Source: Rummagene, which extracts columns of genes from supplementary tables. Genes are given as human symbols even where the study used another organism, and not in the table's order.

Column: fonc-10-01182.nxml--Target
Caption: numerous avenues of nanobody applications, very few clinical trials have been completed for cancer (**Table 3**)  Nanobodies in cancer clinical trialsHER2MMRPD-L1CEACAM6CTLA-4MesothelinCD19/CD20BCMAParaproteinsDR5
Genes (7): CTLA4, CD274, TNFRSF17, ERBB2, MRC1, CEACAM6, TNFRSF10B
